Paper: PMC7774712
Source: Rummagene, which extracts columns of genes from supplementary tables. Genes are given as human symbols even where the study used another organism, and not in the table's order.

Column: CAM4-9-9511-s003.xlsx-obesity-Unnamed_3
Caption: Supplementary Material  Click here for additional data file
Genes (121): ADCY9, ADPGK, AK5, ARHGEF38, ARL3, AS3MT, ATP2A1, BAG5, BAP1, BCKDK, BLTP3A, BORCS7, BTBD7, CBX1, CCDC47, CCDC77, CEP120, CERS2, COL4A4, CPS1, CSNK2B, CTSS, DAND5, EDEM3, EIF2AK4, EVI2A, EVI2B, FAIM2, FAM120A, FAM216A, FOXO3, GLT8D1, GNAI3, GRB14, GTF3A, HMGA2, HOXB5, HOXB9, HOXC13, HSD17B12, HSD3B7, IGF2BP1, ILRUN, IPO9, ITIH1, ITPR2, KCNE4, KCNH5, KCTD15, LEMD2, LIN7C, LMOD1, LRRFIP1, MAFF, MAP3K3, MAST2, MLLT10, MLLT11, MON2, N4BP2L2, NADK, NECTIN2, NF1, NFAT5, NINJ1, NOL9, NOX5, NT5C2, NUDT3, ORC3, PDCL, PDS5B, PDXDC1, PGPEP1, PIK3R3, PLCD4, PLXND1, PTDSS2, QKI, RAB3GAP1, RABEP1, RBM5, RNH1, RPAIN, SCAMP4, SEMA6C, SETD1A, SEZ6L2, SLC2A4, SLC35A1, SLC35G2, SLC39A13, SLC68A1, SNX11, STK33, STRADA, STX1B, SUFU, TAF11, TAL1, TAOK2, TBXT, TFAP2B, TMCC1, TNFAIP8, TNRC6B, TP73, TRAF3, TRAIP, TRIM66, TUBA1B, TUFM, UBE3C, USP37, WBP1L, ZNF248, ZNF257, ZNF664, ZNRF3, ZPBP2, ZSCAN32

Column: CAM4-9-9511-s003.xlsx-crc-Unnamed_3
Caption: Supplementary Material  Click here for additional data file
Genes (23): APOBEC2, CABLES2, ENO2, FADS1, GNB3, GREM1, KLHL18, LAMC1, LARP4B, LIMA1, MLX, MORC1, NKX2-3, POU2AF2, RAD52, RETREG3, SCAF8, SLC22A23, SNRNP27, TBX3, TPI1, TUBG2, UTP23

Column: CAM4-9-9511.nxml--Gene
Caption: binding sites and others were in its up or down stream. In other words, 19**6**  Obesity‐related GWAS lead variants raised on flanking regions of miRNA target sitesCPS1CCDC77TBXTZNF664HOXB5FAIM2ADCY9RNH1C3orf55PVRL2HMGA2TNFAIP8EVI2BZNRF3ORC3L
Genes (14): ADCY9, CCDC77, CPS1, EVI2B, FAIM2, HMGA2, HOXB5, NECTIN2, ORC3, RNH1, TBXT, TNFAIP8, ZNF664, ZNRF3
